Paper: PMC7481362
Gene lists read by software from the paper's tables and supplementary files (Rummagene). Names were converted to human gene symbols, whatever the organism studied; row order is not kept.

Column: fnagi-12-00268.nxml--Gene_name_s
Caption: that highlight altered levels in neurodegenerative disease. Many of these features are summarized in **Table 1**  Extracellular chaperones implicated in neurodegenerative diseases - Human studiesCLUGRNITM2B, ITM2CPCSK1NSCG5HSPB1HSPB3HSPB5HSPB6HSPB8
Genes (9): CLU CRYAB GRN HSPB1 HSPB3 HSPB6 HSPB8 PCSK1N SCG5
